Paper: PMC10806268 (part 26 of 167)
Source: Rummagene, which extracts columns of genes from supplementary tables. Genes are given as human symbols even where the study used another organism, and not in the table's order.

Column: mmc5.xlsx-h_all_v2022_1_Hs_symbols-Unnamed_88
Genes (2014): A4GALT, AAMP, AARS1, AARS2, ABAT, ABCA12, ABCA2, ABCA3, ABCB8, ABCC3, ABCD1, ABCD3, ABCG4, ABHD3, ABHD5, ABI3, ABL1, ABLIM1, ACADM, ACAP3, ACD, ACKR2, ACOT6, ACOX1, ACP3, ACP5, ACSL4, ACTA1, ACTC1, ACTG1, ACTG2, ACTN1, ACTN2, ACTN3, ACTN4, ACTR3, ACTR8, ACVR2B, ADAM12, ADAMTSL1, ADCY3, ADCY4, ADCY5, ADCY6, ADCY8, ADCYAP1, ADD1, ADGRE3, ADGRL1, ADHFE1, ADIPOR2, ADM, ADO, ADORA1, ADORA3, ADRA1A, ADRA2B, ADRB2, ADRB3, AGFG1, AGR2, AGTR2, AGXT, AHCTF1, AHI1, AHR, AHSG, AICDA, AJM1, AK3, AKAP11, AKAP12, AKAP13, AKAP9, AKR1B1, AKR1B15, AKR1C3, AKT1, AKT2, ALDH5A1, ALDOA, ALKBH2, ALOX15B, ALOX5AP, ALOXE3, ALPK2, ALPL, ANAPC1, ANAPC10, ANKFY1, ANKRD1, ANO5, ANO8, ANXA1, ANXA3, ANXA6, AOC3, AP1S1, AP1S2, AP2A1, AP2A2, AP2M1, AP3D1, AP3M1, AP3S1, APAF1, APBA1, APBA2, APBA3, APBB1, APC, APH1B, APLP2, APOA2, APOB, APOBEC3B, APOBEC3F, APOE, APOL1, APP, APPL2, APRT, AQP12A, AQP3, AQR, AREG, ARFGAP2, ARHGAP26, ARHGAP4, ARHGAP44, ARHGEF1, ARHGEF10, ARHGEF19, ARHGEF28, ARID1A, ARID2, ARID5A, ARMC8, ARSH, ASAH1, ASF1B, ASH2L, ASIC1, ASIC2, ASTE1, ATAD5, ATF2, ATF5, ATG13, ATG14, ATG5, ATP10B, ATP11A, ATP11B, ATP1A1, ATP1B2, ATP2A3, ATP2B1, ATP2C1, ATP5F1A, ATP5F1B, ATP5F1C, ATP5IF1, ATP6V0D2, ATP6V1A, ATP6V1B1, ATP6V1B2, ATP6V1D, ATP6V1E1, ATP6V1G1, ATP8A2, ATR, AURKA, AURKB, AVP, AXIN1, AXIN2, B2M, B3GALT4, B4GALT2, B4GALT4, BAIAP3, BARX1, BAX, BBC3, BBS4, BBS5, BCAS3, BCDIN3D, BCL2, BCL3, BCL7B, BCL9L, BCR, BECN1, BIN1, BIRC2, BIRC5, BLOC1S4, BMAL1, BMP2, BMP4, BMP7, BMPR1A, BMPR2, BMX, BNIP3L, BOD1L1, BRAF, BRCA1, BRCC3, BRD7, BRDT, BRINP1, BRK1, BRSK1, BTNL9, BUB3, BYSL, C11orf65, C1QA, C1QBP, C2CD2L, C3, C4BPA, C5AR2, C9orf72, CACNA1C, CACNA1F, CACNA1H, CACNG4, CACNG5, CACNG8, CALB1, CALM1, CAMK2D, CAPN10, CAPN3, CAPZA3, CARD8, CARD9, CARMIL2, CARTPT, CASP2, CASP3, CASP4, CASP8, CASP9, CATSPER3, CATSPERE, CAV1, CAV2, CBL, CBLIF, CBLN4, CBX4, CCBE1, CCDC141, CCDC178, CCL11, CCL13, CCL14, CCL15, CCL21, CCL22, CCL5, CCN1, CCNB1, CCND1, CCNE1, CCNK, CCR2, CCR4, CCR7, CCT4, CCT8, CD14, CD19, CD300A, CD300C, CD36, CD3G, CD40, CD47, CD68, CDA, CDC14C, CDC16, CDC23, CDC25C, CDC42BPA, CDC6, CDC7, CDCA8, CDH1, CDH8, CDK1, CDK5RAP1, CDK5RAP3, CDK7, CDKN2A, CDKN2C, CDON, CEACAM1, CEBPE, CELA1, CEP20, CEP250, CEP43, CEP89, CERS1, CES1, CETN1, CFAP20, CFAP70, CFAP91, CFI, CFLAR, CFP, CGB8, CHAC1, CHD4, CHID1, CHMP1A, CHMP3, CHMP4A, CHMP4B, CHMP5, CHP1, CHPF2, CHRD, CHRDL2, CHRNA10, CHRNA4, CHRNE, CHST14, CHST7, CHTF8, CHUK, CIB1, CISH, CKAP5, CLASP2, CLCN1, CLDN3, CLDN8, CLEC4G, CLIC1, CLIC5, CLINT1, CLIP1, CLIP3, CLK3, CLMN, CLNK, CLP1, CLPX, CLSTN3, CLTA, CLTC, CMA1, CNBP, CNGA4, CNGB1, CNGB3, CNIH3, CNOT4, CNP, CNR1, CNTD1, CNTN1, COCH, COL2A1, COL3A1, COL4A6, COL5A2, COL5A3, COL7A1, COL8A2, COPB2, CORO1C, CORO7, COX5B, COXFA4, CPEB2, CPNE1, CPNE6, CPNE8, CPO, CPS1, CPXM2, CREB1, CREB3L4, CREBBP, CREG1, CRHBP, CRKL, CRLS1, CRMP1, CRTAM, CRYZL1, CRYZL2P-SEC16B, CSF1R, CSK, CSMD1, CSNK1A1, CSNK1D, CSNK1E, CSPP1, CST2, CTNNB1, CTNNBIP1, CTNND1, CTNND2, CTSD, CTSH, CTSV, CTTN, CUBN, CWF19L2, CX3CR1, CXCL13, CXCL5, CXCR2, CYB561, CYB561A3, CYB5R1, CYB5R3, CYLD, CYP11B1, CYP19A1, CYP1A1, CYP1B1, CYP26B1, CYP27C1, CYP2D6, CYP2J2, CYP3A5, CYP4F12, CYP4F3, CYP4V2, DAAM2, DAB1, DAB2IP, DAG1, DAGLB, DAPK3, DAPP1, DAXX, DAZ1, DBI, DCC, DCN, DCPS, DCSTAMP, DCTN3, DDAH1, DDB1, DDB2, DDC, DDO, DDR2, DDX1, DDX19A, DDX3X, DDX42, DEAF1, DEFA1, DEFB107A, DEFB114, DENND1C, DENND2C, DENR, DERL2, DGKA, DGKK, DHFR, DHX16, DHX9, DIPK2A, DIS3L2, DKC1, DKK3, DKKL1, DLG1, DLG4, DMWD, DNA2, DNAH1, DNAH5, DNAH7, DNAJA1, DNAJB12, DNAJB14, DNAJB2, DNAJB9, DNAJC3, DNAJC5, DOCK11, DOCK3, DOCK7, DOLK, DONSON, DPM2, DPP4, DPYSL3, DRC4, DRD2, DRD3, DRD4, DSCAM, DTNBP1, DTX3, DTX3L, DUOX1, DUSP10, DUSP2, DUSP3, DVL1, DYNC1I1, E2F1, E2F4, EARS2, ECD, EDDM3A, EED, EEF2, EFNA3, EFNB2, EFNB3, EFTUD2, EGF, EID2, EIF2S3, EIF4A3, EIF4EBP1, EIF4EBP2, EIF4ENIF1, EIF4G2, EIF6, ELAC1, ELL3, ELOB, ELOVL1, EMB, EMC9, EMILIN1, EN1, ENG, ENO1, ENPP1, ENPP2, ENTPD7, EPB41L2, EPDR1, EPHA1, EPHA4, EPHA5, EPHB2, EPM2AIP1, EPPIN, EPX, EQTN, ERBB2, ERBB4, ERCC6, ERLIN1, ERO1A, ERP29, ESCO1, ESYT3, ETFA, ETS1, ETV2, EXD2, EXOC4, EXOSC6, EXOSC9, EXT1, EXT2, EZR, F11, F11R, F12, F13A1, F2RL1, F9, FABP1, FAM107A, FANCD2, FAS, FAXDC2, FBF1, FBLN1, FBLN5, FBN2, FBXO31, FBXO4, FBXW11, FBXW2, FBXW8, FCER1G, FCER2, FCGR1A, FCN2, FDFT1, FDX1, FERMT2, FEZ1, FFAR2, FFAR4, FGB, FGD1, FGF1, FGF2, FGF3, FGF6, FGF9, FGFBP1, FGFR2, FGFR3, FGFR4, FGFRL1, FKBP1A, FKBP4, FKBP8, FLACC1, FLNA, FLOT1, FMO1, FMOD, FMR1, FOLR2, FOS, FOXA1, FOXA2, FOXC1, FOXF1, FOXO1, FOXO3, FPR1, FRMD6, FRMD7, FRS2, FRZB, FSHR, FSIP2, FURIN, FUT1, FUT8, FUT9, FXYD5, FZD2, FZR1, G6PD, GAA, GAB2, GABBR1, GABRA2, GABRA4, GABRG1, GAD1, GADD45G, GALNT2, GALNT3, GALNTL5, GAPDH, GAR1, GAS6, GATA1, GATA3, GATA4, GBA1, GBX2, GCK, GCKR, GCLC, GDF7, GDF9, GDI1, GEMIN2, GFER, GGA3, GJB2, GJB6, GLI1, GLI2, GLI3, GLP1R, GLRA1, GLUD1, GMPR2, GNA13, GNAI1, GNAS, GNAT3, GNB2, GNG3, GNL3L, GOLGA6A, GOLGA8S, GOLPH3L, GOLT1A, GOLT1B, GP2, GPAA1, GPAT4, GPER1, GPR15LG, GPR21, GPR3, GPR33, GPR37L1, GPR62, GPRC5B, GPS1, GPT2, GPX1, GRB2, GRB7, GREB1L, GRHL2, GRIN2B, GRIN3B, GRINA, GRK3, GRK5, GSK3A, GSK3B, GSTA3, GSTM2, GSTM3, GTF2A2, GTF2H1, GTF3C4, GTSE1, GUCA1ANB-GUCA1A, GUSB, H2AB1, H2AC19, H2AC6, H2AJ, H2BC10, H2BC12L, H2BC17, H2BC18, H2BC6, H2BC8, H2BW1, H3-3A, H3C10, H3C11, H3C12, H3C13, H3C15, H3C2, H3C8, H4C1, H4C13, H4C14, H4C2, H4C4, H4C6, H4C9, HACD4, HACL2, HADHA, HAL, HAND2, HAS2, HAUS4, HAUS5, HBEGF, HBG1, HCCS, HCK, HCLS1, HDGFL3, HEMK2, HES1, HEXIM1, HEXIM2, HHAT, HIF1A, HIPK1, HK1, HLA-B, HLA-DMA, HLA-DMB, HLA-DQB1, HLA-DQB2, HLA-DRA, HLA-DRB1, HLA-E, HLA-G, HMBOX1, HMGA1, HMGB1, HMGCS1, HMOX1, HMSD, HNF1B, HNF4A, HNRNPA0, HNRNPU, HOATZ, HOMER1, HOOK3, HORMAD2, HOXA11, HOXA2, HOXD10, HOXD3, HPN, HPX, HS3ST3B1, HS6ST1, HSD17B1, HSD17B4, HSP90AA1, HSPA1A, HSPA5, HSPA8, HSPB6, HTD2, HTR1F, HTR2C, HTR3A, HTRA1, HYAL1, ICA1, ID1, ID2, IDI1, IDO1, IDS, IFNA13, IFNA21, IFNG, IFNL1, IFNW1, IFT122, IFT54, IFT57, IGBP1, IGF1, IGF1R, IGF2BP1, IGFBP7, IGSF11, IHH, IKBKE, IL10, IL11, IL12A, IL12B, IL17F, IL17RD, IL18, IL18RAP, IL1A, IL1B, IL22RA2, IL2RA, IL2RG, IL3, IL33, IL34, IL4I1, IL4R, IL5, IL6, ILDR1, ILRUN, IMMP2L, IMPACT, INA, INHA, INHBA, INIP, INO80B, INPP5A, INPP5D, INPP5F, INPP5K, INSR, INSRR, INTS6L, IQCB1, IRAK1, IRF7, IRS1, IRX3, ISG20, ITCH, ITGA2B, ITGA3, ITGA4, ITGA5, ITGA9, ITGB1, ITGB3, ITGB5, ITGB8, ITIH4, ITIH5, ITK, ITPKB, ITPR1, JAG2, JAK2, JAK3, JAKMIP1, JARID2, JOSD2, JPH2, JPH3, JUNB, JUP, KASH5, KAT2A, KAT5, KAT6B, KCNA1, KCNA10, KCNAB1, KCNB1, KCNB2, KCNC2, KCNC4, KCND3, KCNE5, KCNG2, KCNH1, KCNH2, KCNH7, KCNIP1, KCNJ15, KCNJ5, KCNN1, KCNN2, KCNS3, KCP, KDF1, KDM4C, KDM5B, KHK, KIF12, KIF15, KIF23, KIF2C, KIF3B, KIF4A, KIR2DL4, KITLG, KLF15, KLHL10, KLHL21, KLHL5, KLK8, KLRC3, KMO, KMT2D, KMT2E, KMT5C, KNL1, KRAS, KRT13, KRT16, KRT37, KRT71, KRTAP19-7, KRTAP8-1, KRTAP9-8, KYNU, L3MBTL1, LACC1, LACRT, LAMB1, LAMC2, LAMP2, LAMTOR1, LAMTOR2, LAMTOR3, LARP1, LARP4, LAT, LCE1C, LCE3A, LCE3C, LCN2, LDB1, LDLR, LDLRAP1, LEPR, LGALS1, LGALS9C, LGMN, LGR5, LGR6, LHX1, LHX6, LIF, LILRA5, LILRB4, LIME1, LIMS2, LIPE, LMAN1, LMBR1L, LMNA, LMOD2, LOC102724159, LOC102724971, LOX, LOXL3, LPAR2, LPIN1, LPL, LPXN, LRFN5, LRIF1, LRP10, LRP4, LRRC26, LRRC32, LRRC38, LRRC8C, LRRK1, LRRK2, LRRTM1, LRWD1, LSAMP, LURAP1L, LY6G6D, LYN, LYVE1, LYZL4, MACF1, MAD2L2, MAGEA1, MAGEF1, MALT1, MAOB, MAP1B, MAP1S, MAP2, MAP2K1, MAP2K2, MAP3K1, MAP3K3, MAP3K4, MAP3K7, MAP4, MAP9, MAPDA, MAPK1, MAPK11, MAPK12, MAPK14, MAPK3, MAPK6, MAPK9, MAPKAP1, MAPT, MARCHF7, MARCHF8, MATN3, MAU2, MBD2, MBLAC1, MBTPS1, MC4R, MCCC1, MCEE, MCF2L, MCFD2, MCHR1, MCRS1, MCUB, MDFI, MECP2, MED1, MED11, MED12, MED17, MEGF11, MEIOSIN, MEIS1, MEN1, MEP1A, MET, METAP1, METTL14, MFF, MFNG, MFSD2B, MGAT5B, MGMT, MIA3, MICAL2, MICALL1, MICU2, MID1, MLKL, MME, MMP1, MMP14, MMP25, MMP3, MMRN2, MMS19, MNDA, MOCOS, MOSPD2, MPHOSPH8, MPZL3, MRAS, MRGPRX2, MRPL20, MRPS25, MSN, MT-ND3, MT-ND5, MT1B, MT3, MTA1, MTARC2, MTG1, MTLN, MTNR1A, MTNR1B, MTOR, MTPAP, MUC1, MUC5B, MUS81, MXD4, MYB, MYC, MYCBP2, MYD88, MYH3, MYH4, MYH8, MYH9, MYL12A, MYO1E, MYO1F, MYO9B, MYSM1, NANOS1, NARS1, NAV3, NBN, NCAPH, NCBP2, NCBP3, NCKAP1L, NCOA6, NCR1, NCR3, NDUFA8, NDUFB1, NDUFB3, NDUFB7, NDUFB9, NDUFC2, NDUFS5, NDUFV2, NECAP2, NECTIN3, NEDD4L, NEFL, NELL1, NEU2, NEURL1, NEUROD1, NEUROG1, NFATC4, NFE2L2, NFKB1, NFKBIA, NFYB, NGFR, NHERF1, NHLRC1, NKD1, NKX3-1, NKX6-2, NLGN1, NLRC3, NLRC4, NLRP5, NMB, NMT2, NOB1, NOD2, NOL3, NOP53, NOTCH1, NOVA2, NOX4, NOXA1, NPC2, NPHP4, NPM1, NPNT, NPPA, NPW, NQO1, NR1H4, NR2E1, NR2F6, NR3C1, NR4A1, NRG4, NRP2, NSMAF, NSMCE4A, NT5C1A, NT5C3B, NT5E, NTNG1, NTRK1, NTRK2, NTRK3, NTSR1, NUBPL, NUDT7, NUF2, NUMA1, NUP155, NUP205, NUP214, NUP62, NUP98, NUPR1, NUS1, OC90, OCIAD1, OGDH, OGDHL, OGG1, OGT, OIT3, OPN1LW, OPRD1, OPRK1, OPRM1, OR10H4, OR1A2, OR4C16, OR5B12, OR5C1, OR5T2, OR7D2, OR7G1, OSBP, OSCP1, OSR1, OSTN, OTUD6B, OVOL2, OXTR, P2RX2, P2RX3, P2RX5, P2RY1, P2RY6, PACS2, PADI3, PAFAH1B1, PAK2, PAM, PANX1, PARD3, PARD6A, PARK7, PARP1, PARP10, PARP6, PARPBP, PAX2, PAX6, PAXIP1, PCDH17, PCDHB13, PCDHGB1, PCID2, PCNA, PCYT1A, PCYT2, PDC, PDE10A, PDE4B, PDE6C, PDE6H, PDE8B, PDGFRA, PDGFRB, PDK3, PDK4, PDP2, PEAR1, PECAM1, PEF1, PER2, PEX14, PFN2, PFN3, PGAM5, PGAP1, PGGHG, PGK2, PGLYRP2, PGLYRP3, PGP, PHB1, PHB2, PHF1, PHF14, PHIP, PHLDA2, PHOX2B, PHPT1, PID1, PIF1, PIK3C3, PIK3CA, PIK3CG, PIK3IP1, PIK3R2, PIK3R3, PIM1, PIP4K2A, PIP5K1B, PIRT, PKD1, PKD2L1, PKDCC, PKM, PKP2, PLA2G2D, PLA2G3, PLA2G4A, PLA2G4F, PLAAT1, PLAUR, PLCB1, PLCG1, PLEKHA4, PLEKHG4B, PLG, PLIN5, PLK1, PLK2, PLOD2, PLPP2, PLXNA1, PLXND1, PML, PNLDC1, PNP, PNPLA2, PNPLA4, PNPT1, POLD3, POLG2, POLM, POLR2D, POLR3G, PON3, POR, PPARA, PPIA, PPM1J, PPP1CB, PPP1R10, PPP1R12B, PPP1R13L, PPP1R15B, PPP1R1B, PPP1R3D, PPP1R3G, PPP2CB, PPP3CA, PPP3CB, PPP3CC, PPP4R2, PPP6C, PPWD1, PRAM1, PRDM1, PRDM9, PRDX1, PRDX2, PRICKLE1, PRICKLE2, PRIMPOL, PRKAA1, PRKACB, PRKACG, PRKAR1A, PRKCA, PRKCB, PRKCI, PRKCQ, PRKCZ, PRKD1, PRKN, PRLR, PRMT1, PROP1, PROX1, PRRT2, PRSS2, PRX, PSEN1, PSMB10, PSMB2, PSMB3, PSMB6, PSMB8, PSMB9, PSMC2, PSMC3, PSMC3IP, PSMD1, PSMD10, PSMD12, PSMD13, PSMD7, PSMD9, PSMF1, PTBP1, PTCH1, PTEN, PTGER2, PTGES, PTGS2, PTH, PTH1R, PTK2, PTK2B, PTK6, PTN, PTPN1, PTPN23, PTPN6, PTPRC, PTPRF, PTPRJ, PTPRN, PTPRO, PTPRT, PUM2, PWP1, QARS1, QRSL1, RAB13, RAB1A, RAB21, RAB32, RAB35, RAB38, RAB3A, RAB3GAP1, RAB41, RAB4A, RAB4B, RAB5A, RAB7A, RABGEF1, RAC1, RAC2, RAC3, RAD17, RAD54B, RAE1, RAET1G, RALBP1, RANBP17, RAPGEF3, RAPH1, RARA, RASSF9, RAX, RBBP8, RBCK1, RBM10, RBM25, RBMS1, RBPJ, RBPJL, RC3H1, RELA, RFC5, RFFL, RFLNA, RFT1, RFX3, RGN, RGS2, RGS4, RHBDL3, RHEB, RHOA, RHOB, RHOBTB3, RHOXF1, RHPN1, RICTOR, RIF1, RILPL2, RIMS1, RIPK1, RNASE2, RNASE3, RNASE7, RND1, RNF14, RNF180, RNF217, RNF26, RNF31, RNF34, ROBO1, ROCK1, ROR1, ROR2, RORB, RPA4, RPAP2, RPL11, RPL13, RPL13A, RPL18A, RPL27A, RPL28, RPL4, RPL7, RPLP0, RPLP2, RPN2, RPP38, RPS17, RPS23, RPS27A, RPS27L, RPS29, RPS6KA3, RPS6KA4, RPS6KB1, RPUSD4, RRAGA, RRP7A, RSAD2, RTKN, RTKN2, RTP1, RUVBL1, RUVBL2, RYBP, S100A11, S100A12, S100A14, S100G, S1PR1, SAP30BP, SAP30L, SART1, SCARB2, SCG5, SCGB2A1, SCLT1, SCN11A, SCN1B, SCNN1D, SCO2, SCRIB, SCT, SCUBE1, SDHA, SDHC, SDHD, SDR16C5, SEC13, SEC14L1, SEC23IP, SEC61G, SEM1, SEMA3D, SEMA3G, SEMA4C, SEMA4D, SEMA6A, SEPTIN14, SERBP1, SERP1, SERPINA2, SETD1B, SETD2, SETD5, SETDB1, SF3B3, SF3B5, SFN, SFRP2, SFRP4, SFXN1, SGCA, SGCD, SGK1, SGK3, SGO2, SH2D1B, SH3BGRL, SH3BP1, SH3GL3, SH3GLB1, SH3RF1, SHANK2, SHC1, SHC3, SHH, SHOX2, SHROOM4, SIGLEC9, SIRT1, SIRT4, SIRT5, SIT1, SIX2, SIX4, SKI, SLAIN1, SLAMF6, SLC10A5, SLC12A4, SLC12A5, SLC12A6, SLC16A2, SLC17A6, SLC17A7, SLC1A1, SLC22A1, SLC22A11, SLC22A5, SLC24A5, SLC25A10, SLC25A14, SLC25A22, SLC25A38, SLC26A11, SLC26A2, SLC26A9, SLC27A1, SLC27A2, SLC29A4, SLC2A13, SLC30A5, SLC35B2, SLC36A2, SLC38A8, SLC39A1, SLC43A3, SLC45A3, SLC4A2, SLC4A8, SLC4A9, SLC50A1, SLC52A3, SLC5A1, SLC5A11, SLC6A12, SLC6A14, SLC6A4, SLC6A8, SLC7A11, SLC7A8, SLC7A9, SLC8A1, SLC9A4, SLCO4A1, SLN, SLU7, SMAD2, SMAD3, SMAD4, SMARCA2, SMARCA4, SMARCA5, SMARCC1, SMARCD1, SMARCD2, SMC6, SMCR8, SMDT1, SMG5, SMG6, SMG7, SMO, SMOC2, SMURF1, SMURF2, SNAI1, SNAI2, SNAP23, SNCA, SNRNP200, SNRPB, SNRPC, SNRPF, SNU13, SNX9, SOAT2, SOCS4, SOCS5, SOD1, SORT1, SOS1, SOS2, SOSTDC1, SOX10, SOX21, SOX30, SOX4, SOX6, SOX9, SP100, SPACA3, SPAG5, SPATA13, SPCS3, SPDYE8, SPG11, SPINT2, SPRY4, SPTBN2, SPTBN4, SPX, SRC, SRD5A1, SREK1, SRF, SRGAP2, SRPK1, SRXN1, SS18L1, SSH2, SSRP1, SSTR1, ST6GALNAC1, ST8SIA6, STAC3, STAG1, STAG3, STAP1, STARD7, STAT1, STAT3, STAT5B, STAU1, STIM1, STING1, STOML2, STON1, STRAP, STRC, STX12, STXBP3, STXBP4, STYX, SUFU, SUGT1, SULF2, SULT1A2, SULT1C2, SULT1C4, SUMO1, SUN1, SYDE2, SYF2, SYNE2, SYNJ1, SYNPO2L, SYT9, SZT2, TAAR6, TAB3, TACO1, TACR1, TACR2, TADA2B, TAF1, TAF12, TAF13, TAF3, TAF6, TAF7, TAMM41, TAP1, TAS2R5, TASOR2, TBC1D10A, TBC1D22A, TBC1D8, TBCE, TBL1XR1, TBX1, TBX21, TBX3, TCAF2, TCF23, TCF7, TDO2, TENT4A, TENT4B, TERF1, TERT, TET3, TEX12, TFAP2C, TFF1, TFF2, TGFB1, TGFB2, TGFBR1, TGFBR3, TGM2, TH, THAP4, TIGAR, TIMELESS, TIMM22, TIMP1, TIPIN, TLCD3B, TLE5, TLR2, TLR4, TLR8, TMED10, TMED7, TMED9, TMEM126B, TMEM161A, TMEM201, TMEM65, TMIGD2, TMSB10, TNF, TNFAIP3, TNFAIP6, TNFRSF13C, TNFRSF9, TNIK, TNKS, TNKS2, TNR, TNRC6C, TOGARAM1, TOP1, TOX3, TP53, TP53INP1, TP63, TPCN2, TPM1, TPM4, TPR, TPST1, TRA2B, TRAF3IP2, TRAF6, TRERF1, TREX1, TREX2, TRIAP1, TRIM21, TRIM27, TRIM31, TRIM32, TRIM33, TRIM5, TRIM51G, TRIM6, TRIM68, TRIM71, TRIML1, TRMO, TRMT10A, TRPC5, TRPM2, TRPM4, TRPV3, TRPV4, TRPV5, TSC1, TSPAN13, TSPYL2, TTC12, TTC8, TTK, TTR, TTYH1, TUBB2A, TUBB6, TUBB8B, TUBGCP2, TWIST1, TWIST2, TXN, TXN2, TXNIP, TYK2, TYROBP, TYRP1, UBA52, UBASH3B, UBC, UBE2A, UBE2I, UBE2J2, UBE2K, UBE2R2, UBE3A, UBLCP1, UBR4, UCN, UCN3, UGT1A1, UGT1A10, UGT1A7, UGT1A8, UIMC1, UNC13D, URI1, USP17L4, USP18, USP20, USP28, USP37, USP40, USP6NL, USP7, USP8, UTP3, VAMP3, VAMP5, VAMP8, VAPB, VASH2, VCP, VDAC2, VDR, VEGFA, VEGFC, VIL1, VMP1, VPS13A, VPS35, VPS41, VPS4A, VRK3, VTCN1, VWCE, WAC, WARS2, WAS, WDFY2, WDPCP, WDR36, WDR59, WDTC1, WEE1, WEE2, WFDC10A, WHAMM, WHRN, WIPI2, WNK4, WNT10B, WNT11, WNT6, WNT7A, WNT7B, WNT9B, WRNIP1, WT1, WWTR1, XIAP, XPC, XPOT, XRCC3, YBX3, YPEL5, YTHDF1, YTHDF3, YWHAG, YY1, ZBTB6, ZBTB7A, ZC3H12A, ZFP36L2, ZFPM1, ZIC1, ZMIZ1, ZNF281, ZNF449, ZNF572, ZNF622, ZSCAN4

Column: mmc5.xlsx-h_all_v2022_1_Hs_symbols-Unnamed_89
Genes (1992): AADAC, AANAT, AASDH, AATF, ABCA12, ABCA2, ABCC10, ABCC5, ABCC6, ABCD1, ABCD2, ABCG1, ABHD4, ABHD6, ABL1, ABR, ACAA1, ACAD10, ACADM, ACE, ACOD1, ACOT12, ACOT4, ACP6, ACSBG1, ACSL1, ACSL4, ACTB, ACTL7A, ACTL7B, ACTN2, ACTN3, ADAMTS12, ADAMTS13, ADAMTS14, ADAMTS15, ADAMTS8, ADAT2, ADCY1, ADCY6, ADCYAP1R1, ADD1, ADD2, ADGRE2, ADGRG1, ADH7, ADIG, ADIPOQ, ADORA2A, ADPRH, ADRA2C, AGAP9, AGER, AGO1, AGO3, AGRP, AGT, AGTR1, AHSG, AIF1, AIF1L, AK7, AKAP13, AKAP6, AKIRIN2, AKT1, AKT3, ALG13, ALKBH6, ALMS1, ALOX15, ALOX15B, ALOXE3, AMN, AMOT, ANAPC16, ANAPC5, ANGPT1, ANGPTL8, ANK2, ANO7, ANO8, ANXA1, ANXA2, AP1M1, AP3B1, AP3S1, AP4B1, APBA1, APBB1, APC, APCDD1L, APCS, APLN, APOA2, APOA5, APOB, APOE, APOH, APP, AQP1, AQP4, AREG, ARF1, ARF6, ARFGEF1, ARG1, ARHGAP20, ARHGAP35, ARPC4, ARPIN, ARRB2, ARX, ASAP2, ASB2, ASCL1, ATCAY, ATF7IP2, ATG14, ATG5, ATG9A, ATM, ATP11B, ATP1A1, ATP1A2, ATP1A3, ATP1B1, ATP2B2, ATP2B4, ATP2C1, ATP5F1A, ATP5F1C, ATP6AP1, ATP6V0A4, ATP6V0C, ATP6V0E2, ATP6V1B1, ATP6V1G3, ATP8A2, AURKB, AVP, AVPR2, AXL, AZGP1, AZI2, B3GALNT1, B3GAT3, B4GALNT2, B4GAT1, BABAM2, BAD, BAG2, BAG6, BAK1, BAZ1B, BBS4, BCL10, BCL6, BCO2, BCR, BDKRB2, BIN2, BIRC2, BIRC5, BLK, BLOC1S1, BLOC1S6, BMP4, BMP6, BMP7, BMP8A, BMP8B, BMPR1A, BMPR1B, BNIP3, BOD1, BOK, BOLL, BORCS5, BRAF, BRCA2, BRD1, BRD7, BRIP1, BRPF3, BRS3, BTNL9, BTRC, BUB1B-PAK6, BUD23, C10orf90, C1QTNF1, C1QTNF3, C3AR1, C4A, C4BPB, C5, C9, C9orf72, CACNA1D, CACNB4, CACNG4, CACNG5, CACNG7, CALD1, CALM2, CALM3, CALR3, CAMK2D, CAMKK2, CAMLG, CAMSAP1, CAPN10, CAPNS1, CARMIL1, CARMIL2, CARNS1, CASK, CASP3, CASP8, CASP9, CASQ2, CATSPER1, CATSPER3, CATSPERD, CAV1, CAV3, CAVIN3, CBARP, CBFA2T3, CBLB, CBLN2, CCAR2, CCDC40, CCL13, CCL14, CCL15, CCL16, CCL19, CCL23, CCL27, CCL3, CCL4L2, CCL7, CCN2, CCNB2, CCND1, CCND2, CCNH, CCNT1, CCP110, CCR2, CCR5, CCT6B, CCT7, CD19, CD274, CD300A, CD4, CD46, CD53, CD55, CD63, CD74, CD9, CDC14B, CDC37, CDC42, CDC42EP4, CDC73, CDH1, CDK1, CDK13, CDK4, CDK5R1, CDK5RAP2, CDKL3, CDKN2B, CDT1, CDY2A, CEBPB, CELSR3, CEMIP, CEMIP2, CENPA, CENPE, CENPP, CEP192, CEP290, CES4A, CETN2, CFAP100, CFAP206, CFAP61, CFAP65, CFLAR, CFTR, CGN, CHD5, CHD9, CHEK1, CHERP, CHGA, CHI3L1, CHM, CHMP1B, CHMP2B, CHMP3, CHMP4C, CHMP5, CHMP6, CHN1, CHRM4, CHRNA1, CHRNB4, CHRNG, CHTF18, CIB1, CIBAR1, CIMIP2A, CIRBP, CLASP2, CLCA4, CLCN2, CLCN3, CLCN4, CLDN2, CLDN4, CLEC10A, CLEC4A, CLEC4G, CLEC9A, CLIC3, CLIP3, CLN5, CLTRN, CLU, CMTR1, CNGA1, CNR1, CNR2, CNTF, CNTLN, CNTN6, CNTNAP1, COL15A1, COL26A1, COL3A1, COL5A1, COL9A1, COPB2, COPG2, COPS7A, COPS7B, CORO1A, COX5A, COX7B, CPAP, CPHXL, CPLX3, CPNE2, CPNE9, CPSF4L, CRABP2, CRB2, CREB1, CRHBP, CRP, CRY1, CRYGN, CRYM, CSF3, CSNK1D, CSNK1G2, CST11, CST4, CTBP2, CTDNEP1, CTDSPL2, CTNNA2, CTNND2, CTSB, CTSF, CTSH, CTSW, CUL4A, CX3CR1, CXADR, CXCL12, CXCL6, CXCL9, CXXC4, CYBA, CYFIP1, CYLD, CYP11B2, CYP19A1, CYP1A1, CYP1A2, CYP1B1, CYP26C1, CYP2E1, CYP4A11, CYP4F3, CYTH4, DAAM2, DAB2, DACT1, DARS1, DAZL, DBF4, DBH, DCAF12, DCAF4, DCC, DCK, DCN, DCPS, DCTN3, DDB1, DDO, DDX11, DDX19B, DDX21, DDX3X, DEFA1, DEFA1B, DEFA4, DEFB108B, DEFB113, DEGS1, DENND1B, DENR, DERL2, DES, DGAT1, DGAT2, DGKB, DGKQ, DHX38, DHX58, DHX9, DIAPH1, DIP2B, DKK2, DKK3, DLG2, DLG5, DLL1, DMAP1, DMRT1, DMRT2, DMTN, DNA2, DNAAF1, DNAAF4, DNAI2, DNAJA1, DNAJB1, DNAJC13, DNM2, DNM3, DNMT3L, DOCK5, DONSON, DPF3, DPH5, DPM1, DPY19L3, DRC1, DRD1, DRD2, DRD3, DRD4, DRD5, DROSHA, DSCAM, DSEL, DSG4, DTL, DUOX2, DUSP10, DUSP16, DUSP19, DUSP29, DUSP3, DVL1, DVL2, DYNC1H1, DYNC1I1, DYNLT5, DYSF, E2F1, E2F2, E2F5, E2F7, EBP, ECE1, ECH1, ECHDC2, EDAR, EDEM3, EDN1, EED, EFEMP1, EFHB, EFHC2, EFNA1, EFNB2, EGFR, EGLN1, EGR1, EHMT1, EIF2AK2, EIF2S1, EIF3A, EIF4A3, EIF4E, EIF4G1, EIF6, ELAC1, ELANE, ELF1, ELL3, ELMO1, ELMO2, ELOVL1, ELOVL2, ELOVL5, ELOVL6, ELP1, EMD, EML2, EN1, ENDOG, ENG, ENO1, ENO2, ENPP1, ENSA, EOMES, EP300, EPB41L5, EPHA1, EPHA7, EPHA8, EPO, EPOR, EPS15L1, EPS8, EPS8L1, ERBB2, ERC1, ERCC1, ERCC2, ERCC3, ERCC6, ERCC6L2, ERLEC1, ERLIN1, ESM1, ESR1, ETFB, ETFDH, ETV4, EVL, EXOC3L1, EXOC8, EXOSC10, EXOSC2, EZH2, EZR, F10, F11R, F12, F13B, F2, F2R, FABP4, FAIM, FANCC, FAP, FAS, FAT3, FAXDC2, FBL, FBP1, FBXO22, FBXO7, FBXW4, FBXW7, FCER1G, FCER2, FCGR1A, FCHSD1, FDPS, FER, FERMT2, FFAR1, FGA, FGD2, FGD4, FGF10, FGF2, FGF4, FGF5, FGF8, FGF9, FGFR2, FGFR3, FGG, FGR, FKBP11, FKBP1B, FKBP4, FLCN, FLNB, FLRT3, FLT3, FMR1, FN1, FNTA, FOLH1, FOLR3, FOS, FOXC1, FOXE1, FOXF1, FOXL2, FOXO1, FOXO3, FOXO4, FOXP3, FOXRED2, FPR2, FRAS1, FRK, FRS2, FSHB, FSIP2, FTCD, FTL, FTO, FURIN, FUT2, FUZ, FXYD4, FYN, FZD10, FZD2, FZD4, FZD7, FZR1, G0S2, GABARAP, GABPB1, GABRA3, GABRA5, GABRB1, GABRG2, GABRQ, GAD2, GADD45A, GALNT11, GALNT3, GALR1, GAPDH, GARIN1A, GATA2, GBA1, GBP5, GBX2, GCHFR, GCLC, GDF10, GDI1, GDNF, GDPD1, GDPD2, GEN1, GFPT1, GFPT2, GGH, GGT1, GGT6, GHRL, GINS2, GJA1, GLA, GLI1, GLI2, GLI3, GLP1R, GLRA2, GLRX2, GLUL, GML, GNAT3, GNB5, GNG12, GNG2, GNMT, GNRHR, GOLGA8J, GP1BA, GP2, GPHA2, GPHRA, GPI, GPR35, GPR55, GPR83, GPR88, GPS2, GRB2, GREM1, GREM2, GRID2, GRIN3A, GRIP1, GRK2, GRM1, GSK3A, GSK3B, GSN, GSPT2, GSTA4, GSTO1, GSTP1, GTF2H2, GTF2IRD1, GUCA1ANB-GUCA1A, GUCY1A1, GUCY1A2, GYG1, H2AC14, H2AC17, H2AC20, H2AC8, H2AJ, H2AX, H2BC11, H2BC12, H2BC13, H2BC17, H2BC21, H2BC3, H2BC4, H2BC6, H2BC7, H2BC9, H3-3B, H3C10, H3C11, H3C14, H3C2, H3C3, H3C6, H4C1, H4C11, H4C13, H4C15, H4C6, H4C7, HAMP, HAND1, HAP1, HAS2, HAS3, HAUS7, HAVCR2, HBG2, HCLS1, HCN3, HDAC1, HDAC2, HDAC8, HDC, HELZ2, HEPH, HES1, HEXA, HEXIM2, HEY1, HFE, HGD, HGS, HIF1A, HINFP, HIP1, HK2, HLA-A, HLA-DMB, HLA-DQB2, HLA-DRA, HLA-DRB1, HLA-F, HMGA2, HMGB1, HMGB2, HMGCS2, HMOX1, HNF4A, HNRNPA1L2, HOXA11, HOXA9, HOXB3, HOXD4, HPRT1, HRG, HS3ST3A1, HSBP1, HSD17B10, HSF1, HSP90AA1, HSP90B1, HSPA1B, HSPA2, HSPA5, HSPB1, HSPB6, HSPD1, HTATIP2, HTR1B, HTR2A, HTR2C, HTR4, HTRA2, HTT, HYAL2, ICAM1, ID2, IDE, IDO1, IDUA, IFI27, IFNA16, IFNA2, IFNA21, IFNB1, IFNG, IFNK, IFRD1, IFT20, IFT22, IFT88, IGF1, IGF1R, IGF2, IGHMBP2, IGSF11, IHH, IKBKB, IKBKG, IL10, IL12A, IL12B, IL15, IL17A, IL1A, IL1B, IL1RN, IL21, IL23A, IL23R, IL27, IL31RA, IL36R, IL4, IL5RA, IL6, IL6R, IL6ST, ILRUN, IMMP2L, IMMT, IMPG2, ING4, INHBA, INSIG2, INSR, IPO7, IQCF1, IQGAP3, IRAK1, IRAK4, IRF4, IRF5, IRX1, IRX3, ISCU, ISG15, ISL1, ISM1, ITGA3, ITGA5, ITGA6, ITGB1, ITGB2, ITGB3BP, ITGB6, ITIH3, ITPR1, ITSN2, IWS1, JAG1, JAK2, JAK3, JMJD6, JSRP1, JTB, JUN, JUNB, JUND, JUP, KANK2, KANSL2, KAT2A, KAT5, KAT7, KAT8, KCNA4, KCNA5, KCNAB2, KCNB1, KCNC3, KCND1, KCNE1, KCNH6, KCNJ11, KCNJ16, KCNJ2, KCNJ3, KCNJ4, KCNJ6, KCNK6, KCNN2, KCNN3, KDM1A, KDM3A, KDM3B, KDM4A, KDM8, KDR, KIAA0319, KIAA1217, KIF12, KIF15, KIF17, KIF20B, KIF22, KIF23, KIF26B, KIF5B, KIF9, KIFC3, KIT, KLF4, KLHL18, KLHL2, KLK3, KLRD1, KLRK1, KMO, KNG1, KPNA7, KRT1, KRT14, KRT17, KRT36, KRTAP20-1, KRTAP20-2, KTN1, LAMA1, LAMA3, LAMC1, LAMC3, LAMP3, LAMTOR1, LARGE2, LARP1, LATS2, LCE1D, LCE3E, LCE5A, LDB1, LEP, LFNG, LGALS1, LGALS12, LGALS3, LGMN, LHX1, LILRB1, LIMA1, LIMCH1, LIMK2, LIN28A, LIPA, LMO4, LMOD2, LNPEP, LOC102724971, LPAR1, LPAR3, LRAT, LRFN4, LRFN5, LRP4, LRP5, LRP6, LRRC19, LRRC26, LRRC8E, LRRK2, LTBP1, LY6E, LYPLA2, LYZL4, LYZL6, LZTS1, M6PR, MAD1L1, MAML1, MAP2, MAP2K1, MAP2K2, MAP2K3, MAP2K4, MAP2K7, MAP3K3, MAP3K5, MAP4K2, MAP6, MAPK1, MAPK10, MAPK14, MAPK15, MAPK3, MAPK7, MAPKAPK3, MAPRE1, MAPRE2, MAPT, MARCHF1, MAU2, MAVS, MBD5, MC3R, MC5R, MCM2, MCM3AP, MCOLN1, MCOLN2, MCTP1, MCU, MDK, MDM4, MEAF6, MED10, MED26, MED8, MEGF10, MEGF8, MEI1, MEIOC, MEN1, MEOX2, MESP1, METTL3, MFHAS1, MGST2, MIA2, MID1, MID1IP1, MIF, MKKS, MKRN2, MLF1, MLPH, MLXIPL, MMP2, MMP20, MMP21, MMP3, MMP7, MMP8, MMP9, MOB3A, MOGAT3, MORF4L2, MPL, MRM2, MRPL12, MRPL23, MRPL33, MRPS15, MRPS18A, MS4A1, MSC, MSL1, MSX1, MT-ATP6, MT-ND6, MT1E, MTM1, MTNR1B, MTOR, MTSS2, MTURN, MUL1, MYH10, MYH2, MYH6, MYH9, MYL2, MYL6, MYO10, MYO18A, MYO1A, MYO1C, MYO5A, MYO9B, MYOC, MYOCD, MYOD1, MYOG, N4BP1, NAA30, NAA35, NAB1, NACC2, NAIP, NANOS3, NAP1L2, NAPEPLD, NAT10, NCAPH, NCBP2, NCBP3, NCKAP1L, NCOA6, NCS1, NDUFA12, NDUFA9, NDUFAF4, NDUFB2, NDUFB4, NDUFB8, NDUFB9, NDUFS1, NDUFS6, NDUFV3, NECTIN1, NEDD1, NEDD4L, NEDD9, NEK6, NELFA, NES, NEURL1, NFASC, NFKB1, NFKBIA, NFYC, NHERF4, NIBAN2, NIP7, NIPBL, NKX6-1, NLGN1, NLGN3, NLRP3, NLRP5, NLRP6, NMBR, NME2, NOD1, NOD2, NOP53, NOP9, NOS1, NOS3, NPAS1, NPHS2, NPLOC4, NPPC, NPTX1, NPY5R, NR1H3, NR2E1, NR4A3, NR5A1, NRARP, NRAS, NRGN, NRP1, NRTN, NSG1, NSL1, NTNG1, NTRK1, NTRK2, NTSR1, NUDT7, NUDT8, NUF2, NUP107, NUP133, NUP43, NUP62, OAZ1, OCIAD2, ODAD3, ODC1, OGA, OGDH, OPHN1, OPRK1, OPRM1, OR13C5, OR1K1, OR1M1, OR2A4, OR4C11, OR4M2B, OR4N4, OR51E2, OR5B2, OR7A10, OR7D2, OR8H1, ORC1, ORM2, OSBPL1A, OSCAR, OTC, OTOP1, OTUD7B, OVGP1, OVOL1, OXCT1, P2RX7, P2RY1, P2RY6, PAFAH1B1, PAG1, PAK3, PAN3, PANK2, PANX3, PAQR6, PARK7, PARN, PARS2, PARVA, PATL2, PATZ1, PAX6, PAX8, PBX1, PC, PCDHGA11, PCDHGC3, PCK1, PCM1, PCSK6, PDCD1LG2, PDE10A, PDE4B, PDE4C, PDE5A, PDGFD, PDGFRA, PDGFRB, PDHA1, PDHB, PDILT, PDK4, PDLIM4, PDPN, PDS5B, PDSS2, PEDS1, PFN2, PGAM4, PGLYRP2, PGLYRP3, PGLYRP4, PGM1, PGM2, PGP, PHAF1, PHB1, PHB2, PHETA1, PHF1, PHLPP1, PHOX2B, PHYH, PI4K2B, PIAS4, PICK1, PIDD1, PIEZO1, PIK3C3, PIK3CA, PIK3CD, PIK3CG, PIK3R1, PIK3R3, PIK3R4, PIK3R5, PIK3R6, PIKFYVE, PINK1, PIP4K2A, PITPNC1, PKD1, PKD1L1, PKD2, PKM, PKP1, PKP3, PLA2G12B, PLA2G1B, PLA2G3, PLA2G4A, PLA2G5, PLA2G6, PLA2R1, PLAU, PLCB2, PLCD3, PLCG2, PLCL2, PLK1, PLK2, PLOD3, PLPP6, PLPPR4, PLS1, PLSCR5, PLXNA3, PMPCA, PNCK, PNPO, PODN, POLA2, POLH, POLR2B, POLR2C, POLR2L, POLR3C, POLR3F, PON3, PORCN, PPARA, PPARD, PPIA, PPIB, PPID, PPM1A, PPP1CA, PPP1CC, PPP1R12B, PPP1R16A, PPP2CA, PPP2R1A, PPP2R1B, PPP2R5E, PPP3CB, PPP4R4, PPT1, PRAG1, PRAP1, PRDM5, PRDX3, PRKAA1, PRKACA, PRKACB, PRKACG, PRKAG3, PRKCA, PRKCB, PRKCD, PRKCE, PRKCG, PRKCZ, PRKDC, PRKN, PRMT6, PROC, PROK2, PROM1, PROX1, PRPF4, PRSS3, PRSS41, PRXL2A, PSEN1, PSIP1, PSKH1, PSMA1, PSMA5, PSMA8, PSMB10, PSMB2, PSMB3, PSMB8, PSMC3, PSMD1, PSMD10, PSMD12, PSMD14, PSMD6, PSMD9, PTBP2, PTCH1, PTCHD1, PTEN, PTGES3, PTH, PTHLH, PTK2, PTK2B, PTK6, PTPA, PTPN13, PTPN2, PTPN22, PTPN6, PTPRO, PTPRS, PTPRT, PTPRZ1, PUF60, PWWP2A, PZP, RAB11A, RAB11FIP1, RAB11FIP3, RAB12, RAB15, RAB21, RAB23, RAB31, RAB38, RAB39A, RAB3A, RAB3C, RAB5A, RAC1, RAD17, RAD54L2, RADX, RANBP6, RANGRF, RAP1A, RARG, RARRES2, RASGRF1, RASGRP1, RASGRP2, RASGRP3, RASIP1, RASSF2, RBCK1, RBM3, RBM4, RBM46, RBM8A, RBMXL1, RBP4, RCHY1, RCVRN, RDH13, RDH8, RECK, RECQL, RELA, RET, RETREG3, REV3L, RFC4, RFPL3, RFWD3, RFX6, RGCC, RGMA, RGN, RGR, RGS4, RGS7, RGS8, RHBDD1, RHEB, RHEBL1, RHOA, RHOU, RHOV, RHPN1, RING1, RINT1, RIPK1, RIPOR2, RNASE3, RNASE4, RNASET2, RNF111, RNF139, RNF168, RNF5, RNPEPL1, ROMO1, ROPN1B, ROR2, RORC, ROS1, RPGRIP1, RPL14, RPL15, RPL19, RPL26, RPL28, RPL32, RPL38, RPL6, RPL7A, RPLP0, RPS16, RPS19, RPS24, RPS3, RPS6, RPS6KB1, RPS8, RPSA, RPTOR, RRAS, RRM1, RSPO1, RTN4R, RTN4RL1, RUVBL2, RWDD3, RXFP3, RXRA, RYBP, RYR1, S100A1, SACK1F, SALL4, SAMD1, SAP18, SASH1, SAT1, SBSPON, SCAND3, SCAP, SCARB2, SCD, SCG2, SCGB2A2, SCIMP, SCNN1G, SCRIB, SCUBE1, SDC2, SDHB, SDS, SEC22C, SEC24D, SEC61B, SEC63, SELENOS, SELENOT, SEM1, SEMA3E, SENP6, SERINC5, SERPINA5, SERPINB1, SERPIND1, SERPINE1, SERPINE2, SESN2, SETD1B, SETD4, SETD7, SETMAR, SFN, SFPQ, SFRP2, SFRP4, SFTPD, SFXN5, SGCG, SGK1, SGO1, SH2D1B, SH3RF2, SHANK2, SHC1, SHH, SHLD3, SHMT2, SHOX2, SIGLEC8, SIN3A, SIRPA, SIRT2, SIRT4, SIX1, SKA1, SKI, SKP1, SLAMF1, SLC11A1, SLC12A5, SLC15A4, SLC16A12, SLC17A6, SLC17A7, SLC17A8, SLC1A1, SLC22A13, SLC22A14, SLC23A1, SLC24A5, SLC25A10, SLC25A20, SLC25A22, SLC25A28, SLC26A7, SLC27A5, SLC2A9, SLC30A1, SLC35E2B, SLC35E4, SLC36A4, SLC37A1, SLC38A4, SLC39A12, SLC40A1, SLC46A1, SLC5A2, SLC5A3, SLC5A9, SLC6A13, SLC6A6, SLC7A6, SLC7A9, SLC8A1, SLC9A1, SLC9B2, SLC9C1, SLC9C2, SLCO1A2, SLCO2A1, SLITRK3, SLITRK5, SLX1A, SMAD3, SMAD4, SMARCA4, SMARCAD1, SMARCB1, SMARCC2, SMARCD2, SMARCE1, SMC5, SMCR8, SMG1, SMG8, SMO, SMPD1, SMPD3, SMPDL3A, SMPX, SNAI1, SNAI2, SNCA, SNCB, SNRNP40, SNRPB2, SNRPD1, SNRPD2, SNX10, SNX18, SOCS1, SOCS7, SOD1, SOD2, SON, SORCS3, SORL1, SOS1, SOSTDC1, SOX15, SPAG9, SPAST, SPATA18, SPC25, SPDYA, SPDYE6, SPINT4, SPO11, SPOP, SPP1, SPPL2C, SPPL3, SPTBN5, SQLE, SQSTM1, SRC, SRF, SRI, SRP54, SRPK2, SRSF1, SRSF9, SSH1, SSTR1, SSTR2, SSU72, ST3GAL4, ST3GAL5, ST6GALNAC2, STAG2, STAP1, STAT1, STAT5B, STAT6, STAU2, STIL, STING1, STK3, STN1, STRADB, STX16, STX17, STX19, STX3, STXBP4, STYK1, SULT1A1, SULT1C2, SULT1C4, SUMO1, SUN1, SYK, SYNGR3, SYT10, SYT11, SYT2, SYT8, TAAR8, TACC3, TACSTD2, TAF2, TAF6, TAF8, TAF9, TAOK3, TAP1, TAP2, TARDBP, TAX1BP1, TBC1D10C, TBC1D20, TBC1D30, TBL1XR1, TBR1, TBX1, TBX2, TBX20, TCF21, TCF7L2, TCHP, TDRD10, TEN1, TENT4B, TERF2, TERT, TET1, TEX11, TFAP2B, TFDP1, TFF2, TFPI, TFRC, TGFB1, TGFB2, TGFB3, TGFBI, TGFBR2, TGM3, TH, THBS4, THOC1, THPO, TIAM1, TIGAR, TIMM17A, TIMP1, TIPIN, TK2, TLE5, TLK2, TLN1, TLR3, TLR4, TLR5, TM2D3, TMC1, TMED10, TMED9, TMEM106A, TMEM107, TMEM119, TMEM175, TMEM59L, TMEM64, TMEM65, TMF1, TMIE, TMPRSS7, TNF, TNFRSF11A, TNFRSF19, TNFRSF21, TNFRSF4, TNFSF10, TNFSF11, TNKS2, TNNC1, TNPO1, TOB2, TOM1, TOMM40L, TOR1A, TOX, TP53, TP53BP1, TP63, TP73, TPCN1, TPM1, TPPP2, TPRKB, TPX2, TRABD2A, TRADD, TRAF6, TRAFD1, TRAM1L1, TRAPPC2B, TRIB2, TRIM2, TRIM54, TRIM59, TRIM6, TRIP12, TRMT1, TRMT112, TRMT13, TRMT5, TRMT6, TRPC4, TRPC5, TRPM1, TRPM4, TRPV6, TRUB1, TSC1, TSG101, TSPO, TTBK1, TTC8, TTPA, TTPAL, TTR, TUBAL3, TUBB, TUBB2A, TUBB2B, TUBB8, TUBGCP6, TWF2, TXN, TYK2, TYRO3, TYW5, U2AF2, UBA52, UBB, UBC, UBE2D3, UBE2I, UBE2J2, UBE2K, UBE2N, UBR1, UBR3, UCKL1, UFL1, UGP2, UGT1A1, UGT1A10, UGT1A3, UGT1A6, UGT1A7, UMOD, UNC80, UPB1, UPF1, UPF3B, UQCR11, USE1, USP17L3, USP18, USP21, USP34, USP36, USP43, USP44, USP47, USP53, UTRN, UVRAG, VAMP2, VAMP3, VAPA, VASP, VAV3, VAX1, VAX2, VDAC2, VEGFA, VEGFB, VHL, VIL1, VPS13A, VPS13D, VPS18, VPS52, VPS53, VSX1, WASHC2C, WASL, WBP2, WDR1, WDR48, WDR90, WIPF1, WNK3, WNT1, WNT11, WNT2B, WNT3A, WNT4, WNT5A, WNT7B, WNT8A, WT1, WTAP, WWC1, WWTR1, XCL1, XCR1, XRCC1, XRCC2, YBX1, YIF1B, YIPF5, YOD1, YWHAH, YWHAQ, ZBTB14, ZBTB16, ZCCHC4, ZCWPW1, ZFP36L1, ZFY, ZFYVE19, ZNF16, ZNF207, ZNF217, ZNF234, ZNF257, ZNF639
